Paper: PMC10761229
Source: Rummagene, which extracts columns of genes from supplementary tables. Genes are given as human symbols even where the study used another organism, and not in the table's order.

Column: 8384882.f2.docx-0-Results_of_DEGs_in_myeloid_cells
Caption: Table S2: results of DEGs in myeloid cells  Click here for additional data file
Genes (112): ABI3 AFF3 AIM2 ALOX15B ANKRD22 BCL11A C11orf21 C12orf75 CACNA2D3 CALHM6 CAVIN2 CCL17 CCL20 CCL5 CCNH CD1C CD1E CD2 CD247 CD3D CD48 CD52 CD74 CDH23 CHKA CLEC12A CLEC4A CLEC4E CLEC4F CLEC9A CLIC3 COL9A2 CTSW CXCR3 CXCR4 CYSLTR1 DEPTOR DHRS9 DNAAF1 EVI2B FAM117B FCER1A FCN1 FGFBP2 FGL2 FKBP5 FLT3 GAPT GNLY GZMA GZMB GZMH HERPUD1 HLA-F ICAM3 IDO1 IFI44L IFNGR1 IL23A IL3RA ISG20 JAML KCNJ2 KLRB1 KLRD1 LILRA4 LIMD2 LSP1 LTB LY6E LYPD2 LYPD3 MT2A MTMR11 MYCL NCF1 NCOR2 NKG7 NLRP3 NMUR1 NUDT16 P2RY13 PDK4 PIK3IP1 PKP2 PLD4 PMAIP1 PRAM1 PRF1 PSMB9 PTGDS RNF144B S100Z SCIMP SLC1A3 SLC38A1 SOCS1 SPIB SPNS3 SPON2 SRGAP2 SYTL1 TBC1D10C TCF7L2 TMEM156 TRAF3IP3 TSC22D3 TSPAN32 VSIR ZBTB16 ZFAND5 ZFP36L2
